Gene lists read by software from the paper's tables and supplementary files (Rummagene). Names were converted to human gene symbols, whatever the organism studied; row order is not kept.

Genes (48): XIAP BAX IFNB1 MLKL IL1A IFNAR2 CASP1 RIPK3 HSP90AA1 BID TLR3 CAPN2 RIPK1 IFNGR1 PPIA GLUD1 IRF9 GLUD2 CFLAR TRPM7 CYLD TNFRSF1A JAK2 BCL2 CAPN1 IFNAR1 FADD AIFM1 FAS IFNGR2 FTH1 MAPK8 TNFSF10 TNFRSF10B PPID CAMK2B STAT3 TICAM1 TNFRSF10A IFNG CASP8 IL1B TRADD VDAC1 TRAF2 FASLG ALOX15 TNF
Column: Supplementary_Data2.pdf-0-Gene_name

Genes (45): HMGB1 PGAM5 BIRC3 RBCK1 CHMP6 TYK2 USP21 FTL VDAC3 DNM1L SHARPIN STAT5B ZBP1 PLA2G4A TLR4 STAT6 TNFAIP3 EIF2AK2 CHMP2B SMPD1 STAT1 JAK1 STAT2 VPS4A CHMP2A FAF1 SPATA2 STAT5A CHMP4B CHMP4A JAK3 NLRP3 BIRC2 PYCARD CYBB CHMP5 CHMP1A VDAC2 CHMP7 SQSTM1 IL33 PARP1 RNF31 CHMP4C STAT4
Column: Supplementary_Data2.pdf-1-TRAF5

Genes (46): IDO2 CD244 TNFRSF8 TNFSF14 CD48 VTCN1 BTLA TNFSF9 VSIR CD70 TNFSF4 TNFSF18 BTNL2 LAIR1 ICOS CD274 CD80 CD40 CD44 TMIGD2 LGALS9 CD40LG TNFRSF14 CTLA4 CD200R1 CD27 IDO1 CD28 CD160 CD276 HHLA2 KIR3DL1 TNFRSF9 NRP1 HAVCR2 TNFSF15 ICOSLG TNFRSF4 LAG3 CD200 ADORA2A PDCD1 TNFRSF18 CD86 TNFRSF25 TIGIT
Column: Supplementary_Data2.pdf-2-Gene_name

Paper: PMC11170320
